Source: Rummagene, which extracts columns of genes from supplementary tables. Genes are given as human symbols even where the study used another organism, and not in the table's order.

Genes (52): PYGM, PANX1, IFITM2, C1R, CKAP4, LGMN, CETN2, TPP1, CHI3L1, DDOST, CERS2, CAPN3, GOT2, AKR1A1, SAE1, CDKN1A, CILP, ALDOA, TRMT112, USP3, HEXA, ITPA, SH2B2, ATP2A1, FXYD1, SLC25A12, FST, HEY1, HSP90B1, CS, NIP7, TNFRSF21, GPX3, MYH8, LETMD1, TAPT1, C3, ATP5F1D, LRRC20, DUSP22, CAMK2G, TMEM208, CLTC, KLHL2, SCPEP1, PTP4A1, TBC1D16, ACADSB, DUSP26, OSBPL8, CHRNA1, TMEM87A
Column: 41598_2022_Article_15003.nxml--Gene_symbol
Caption: Next, we tested the CMDM 5**2**  Common muscle disease module (CMDM) genesCHRNA1LGMNMYH8C1RAKR1A1CDKN1ACILPTNFRSF21OSBPL8KLHL2TMEM208TMEM87AIFITM2C3DUSP22DDOSTLETMD1CETN2GPX3ITPACLTCSCPEP1HEXASAE1CHI3L1USP3HSP90B1CKAP4FSTNIP7PANX1HEY1TBC1D16TRMT112TPP1CERS2ATP2A1CSALDOASH2B2PTP4A1ACADSBFXYD1ATP5F1DCAPN3DUSP26SLC25A12TAPT1GOT2PYGMLRRC20CAMK2G

Paper: PMC9253003
